Source: Rummagene, which extracts columns of genes from supplementary tables. Genes are given as human symbols even where the study used another organism, and not in the table's order.

Genes (259): ABCB1, ABL2, ACTC1, ADCY10, ADGRG1, ALKAL2, AP1M1, APEX1, APLP1, APOE, APPL1, ARAF, AREG, ASB4, ASCL1, ATOH1, ATOH8, ATP2B4, AURKA, AURKC, AUTS2, BAG3, BCL11A, BCR, BDH1, BECN1, BLM, BST1, BTBD1, BTRC, C1GALT1C1L, CACNB3, CAMK2N1, CASP10, CASP3, CCL2, CCR10, CD47, CDK16, CELSR1, CEND1, CHMP6, CLEC4D, CNOT10, COG4, CPNE3, CPNE6, CXCL17, DAZ3, DEFB114, DERA, DGKD, DLL1, DMAP1, DNAJA1, DUOXA1, DYNLL1, EIF2AK1, EIF4A3, ENY2, EPCAM, ERI3, EXO1, EXOC3L1, EXOSC5, FBXO2, FBXO5, FNIP1, FOXO4, FOXP3, FYCO1, GAK, GATA1, GCNT1, GCNT4, GLI3, GLRA2, GNAL, GNAQ, GPR35, GPR68, GPX1, GPX4, GREM1, H1-0, HAP1, HDAC9, HHEX, HLTF, HMGA2, HMOX1, HPRT1, HRK, HSPB1, HTR2A, IGFBP5, IL1A, IL1RAP, IL36A, IL6ST, INPP5J, INTS1, IRF7, IRS2, JCAD, KARS1, KAT2B, KCNN3, KRT9, L3MBTL1, LINGO1, LMNB1, LOXL1, LRP1, LRP2, LRRC8E, LXN, LYZL1, MAGI2, MAPK10, MAPKAPK2, MAPT, MBL2, MC1R, MDM4, MEOX2, MIF, MKKS, MRPL12, MTHFR, MYLK2, MYO7A, MYRF, NBDY, NBN, NDUFA1, NDUFS1, NEXMIF, NHERF1, NIN, NKX6-1, NOX1, NPPC, NPY5R, NR4A3, NTF3, NUP58, ODF1, OPHN1, OR1D5, OR1G1, OR4K2, PA2G4, PACS1, PAK3, PARS2, PCDHB11, PCDHGA4, PCLO, PDE8A, PDHB, PHB1, PIGL, PIK3C3, PIK3CD, PIK3R2, PLD1, PLEKHM1, POLR2F, POT1, PPP1R15B, PPP1R16B, PPP3R1, PRDM13, PRKAG3, PRKD1, PSMB1, PSMB7, PSMD10, PTGIS, PTK6, PTPN2, PTPN6, PTPRM, RAC2, RAP1A, RAP1B, RASA1, RASIP1, RBM17, RBM8A, RFPL1, RGS2, RHBDF1, RHOH, RNF123, ROCK2, RPL14, RPS3, RREB1, RYK, SBDS, SCAI, SCN2B, SCN9A, SCO1, SDCBP, SFTPD, SKP2, SLC12A9, SLC25A5, SLIT1, SMAD2, SMAD3, SMO, SMOC2, SNAP29, SOS1, SOST, SOX2, SOX9, SPINK1, SPP1, SPTB, STAT1, STMN3, STX12, STX18, SUDS3, SYNJ1, SYT1, TACR1, TAOK1, TCHH, TF, TGM2, TIPE2, TLR9, TNFRSF10B, TNFRSF1B, TNIP3, TRAK2, TREM2, TRPM7, TSPO, TUBA4A, TWSG1, UBE2N, USP5, VPS35, VPS4B, WDR18, WNK2, XCL1, XPC, XRCC2, YWHAZ, ZBTB7A, ZDHHC14
Column: bt-30-1-98-supple2.xlsx-GO_BP-Unnamed_517

Genes (257): ACKR3, ACSM3, ACTG1, ACTN3, ADAM18, ADIPOQ, AGGF1, AIP, ALG2, ALOX15, ANAPC15, ANGPT1, ARHGEF26, ARPIN, ASF1A, ATM, ATP5MF, ATP6V1B1, ATP6V1G1, ATP7A, AUTS2, BAX, BDNF, BID, BIN1, BIN3, BIRC2, C1QC, C5AR2, CABP4, CACNA1D, CALCB, CAMK2A, CBFA2T2, CCDC47, CCL1, CCL2, CCL3, CCL3L3, CCM2, CCNE1, CD68, CDC23, CDK1, CDKL5, CELSR1, CFAP157, CHST15, CLDN18, CLIP1, CNOT6, COA8, CYP4F2, DAZ2, DERL2, EDEM2, EDRF1, ENPP2, FBXL6, FCHSD2, FGF20, FOXP2, FRMD7, FURIN, FZD5, GATA3, GCNT2, GDF5, GDI1, GJA5, GLRX, GNA11, GNAS, GNAT1, GOLGA7, GPER1, GPR21, GPR3, GPR37L1, GPR55, GPS2, GPX3, GRB2, GRPR, H1-2, HEATR1, HIF1A, HMOX2, HSP90AA1, HSPA1A, HTR2B, IFNE, IGFBP6, IL17REL, IL1B, IL2, IL7, ING4, INTS6, ITGA4, ITGB3, ITSN1, KCNK10, KCNN4, KRT10, LMAN1, LPL, LRP4, LRRK1, LTF, MAGEF1, MAPK1, MARK4, MAST4, MCF2, MDM2, MECP2, MED12, MELTF, MGAM, MICAL2, MMACHC, MMP12, MNAT1, MRPS12, MSTN, MT-ND1, MTMR3, MUL1, NALF2, NCBP1, NDST1, NDUFA2, NDUFS2, NEFL, NODAL, NOL11, NR4A3, NRCAM, NTF3, NTRK2, NUP54, ODF2, OR1E1, OR4Q2, OR51E2, PAM, PBX1, PCDHB10, PCGF2, PDGFA, PDGFC, PDK1, PEA15, PELI1, PGLYRP4, PIGB, PIK3CA, PIK3CG, PIK3R3, PIN1, PKD2, PKD2L2, PKIA, PLAA, PLEKHA1, PLEKHG3, PLG, PLK1, PLXNA1, POLR2G, PRMT1, PSMB2, PSMB4, PSMB8, PTK7, PTPN6, RALA, RAP2B, RBM22, RGS1, RGS4, RIOK3, RNASE7, RNF146, RPL23, RTKN, RYK, S100A14, SDC4, SECISBP2, SEL1L, SH3BP4, SH3RF1, SHANK3, SLC22A17, SLC2A4, SLC66A1, SLC66A2, SLC6A1, SLN, SMAD3, SMAD4, SMARCA4, SNAP25, SOD1, SOX15, SPG11, SPINK2, SPN, SPTBN1, SRF, ST3GAL5, STAT3, STK36, STOML2, STXBP1, SURF4, SVIP, SYT4, TBC1D4, TBXA2R, TCAF2, TCAP, TEAD4, TEX15, TFAP2B, TGM3, THRAP3, THRSP, TLR9, TMCO1, TNFRSF10A, TNMD, TRIM72, TRPM1, TRPV4, TSNAXIP1, TUBG1, TYMS, UBE2O, UBE2V1, UBR5, UCHL5, USP50, VPS37B, VTCN1, VWA2, WDR48, WIPF3, WNT7A, XPO4, XRCC3, YOD1, ZBTB7B, ZCRB1, ZNF830
Column: bt-30-1-98-supple2.xlsx-GO_BP-Unnamed_518

Genes (252): ACKR3, ACTB, ACTL6B, ACVRL1, AGO1, AHCTF1, ANKRD2, AP3B1, APOBEC1, APOBR, ARHGAP12, ARHGEF10, ARHGEF10L, ARID1A, ARRB2, ATAD5, ATOX1, ATP5F1E, ATP5MF, ATP6V1B2, ATXN7, ATXN7L3, BAX, BCL2, BDNF, BMP4, BRAF, BSG, BST2, C1R, C2CD5, C3orf38, CACNB2, CAPZA3, CAV1, CCDC88A, CCIN, CCL2, CCL5, CCNB1, CCNK, CD38, CHFR, CHRNA10, CHTOP, CLEC7A, CRPPA, CX3CL1, CXCL8, DCUN1D1, DEPDC5, DOCK7, DST, ECSCR, ELP1, FBXL5, FIS1, FNIP1, FNIP2, FREM2, FSCN1, GATM, GDF9, GDI2, GLUD1, GNA15, GNAT2, GPR55, GPX4, GSTP1, H1-3, HES1, HK3, HMBOX1, HNMT, HPS6, HSF1, HSP90AB1, HSPA2, HTR1B, HTR2C, HTRA2, IFT81, IL17RC, IL2RA, IL36RN, IL7R, INTU, IRAK4, ITGAL, JAK2, KCNQ1, KDM3A, KDR, KREMEN2, KRT12, LEF1, LHX8, LIME1, LMNA, LOX, LPO, LRP5, LYN, MACIR, MAGEF1, MAP2K1, MAPK3, MDM4, MEF2A, METTL16, MICU3, MIF, MILR1, MNDA, MNT, MRPL47, MSMO1, MT-ND4, MTMR2, MTOR, NCK2, NCOR2, NDUFA3, NDUFS3, NEDD4, NEURL1, NME8, NOD2, NOS3, NPTN, NR2F2, NRXN1, NTRK1, NTRK3, ODF2L, OR1D2, OR1E2, OR3A3, OR4K13, OR51B5, PAM, PAPPA, PARL, PBX2, PCDHB9, PCGF2, PCK1, PCP4, PDCD4, PDGFB, PDK2, PELI1, PEX11B, PIAS2, PIK3CB, PIK3R1, PKD1, PKIB, PKP2, PLEK, PLK1, PLSCR1, PLXNA2, POLR2H, PRDM1, PRDM16, PREX2, PRKRIP1, PRPF18, PSMB3, PSMB5, PSMD11, PTPN1, PTPN11, PYGO1, RAB11A, RAB38, RABEP2, RALB, RARA, RELA, RERE, REXO2, RGS2, RHOBTB1, RIPK1, RPS2, RPUSD3, RWDD1, RYR2, SACK1D, SAMM50, SDCBP, SEMA3E, SERPINB12, SETDB1, SETDB2, SHARPIN, SHH, SHROOM3, SIAH1, SIPA1L1, SKA2, SLC6A4, SMAD4, SMAD7, SMARCB1, SNAP91, SNX5, SORT1, SOX15, SPOCK1, SPTA1, SPTBN2, SRC, STAT5A, STK11, SUFU, SYNJ2, SYT5, TAFA3, TBC1D10C, TCTN3, TEX14, TFR2, THOC1, TIAM1, TIMM29, TLR10, TM7SF2, TMBIM6, TMEM100, TMOD1, TMSB15B, TREM2, TRIP10, TSPAN13, TTC5, TTYH3, UBE2D1, UBQLN3, UCN, VPS4B, WFDC1, WWTR1, YY1, ZBTB48, ZDHHC13, ZFAND5, ZNF350, ZNF703
Column: bt-30-1-98-supple2.xlsx-GO_BP-Unnamed_519

Genes (252): ACTN2, AGRN, ALMS1, AMPD3, APC, APOA2, ARHGAP44, ARSB, ASCL1, ASH1L, ATP4B, ATP5IF1, ATP6V1D, BICD1, BRD9, CACNG5, CALCR, CAMK2G, CAV1, CAV3, CAVIN1, CCL20, CCL3, CCND1, CCNK, CD151, CDC73, CDKL3, CDKL5, CDON, CDT1, CHCHD10, CHD5, CHRNA10, CLEC4G, CNTN2, CPNE1, CUBN, CXCL8, DAZ4, DAZAP1, DDR2, DISC1, DNAJB2, DOK7, DYNC1LI1, ECSCR, EOMES, ERAL1, ERRFI1, FBXL4, FBXW7, FFAR2, FGF18, FSHR, FTO, GBP1, GDF10, GDF2, GEN1, GGNBP2, GLDN, GLUL, GNAI1, GNAO1, GNB1, GPHRA, GPR37, GPX1, GRB2, GRIN1, GSTO1, GTF2H5, GUCY2C, H1-4, H2AB2, HAVCR2, HLA-DMB, HLF, HPCAL4, HSPA5, HSPB2, HSPD1, IFT20, IFT54, IL12A, IL4, IPO9, IRF2BP1, ITGAM, JARID2, KCNQ2, KCTD17, KDM4A, KIT, KNDC1, KRT13, LRIG2, LRRC4B, LRSAM1, LTA, MAGEA2B, MAP2K2, MAP2K4, MAP2K7, MAPK1, MAS1, MECP2, MEF2C, MIDN, MIXL1, MOS, MOV10, MOXD1, MRC1, MT-ND5, MTERF3, MTFR1, MTMR2, NCOR1, NDUFA5, NDUFAF3, NDUFV1, NEUROD1, NKX2-1, NOTCH1, NOX1, NPAP1, NR4A3, NTRK2, OR10AG1, OR4K17, OR6A2, OVGP1, PCDHB8, PDE4B, PDGFRA, PDK3, PDPK1, PEX2, PGLYRP4, PHKG2, PIK3CD, PIK3R2, PKD2, PLA2G1B, PLEKHG2, PLXNA4, PMAIP1, POLR2I, PPM1F, PPP1R9A, PRDM14, PRKAG2, PRKAR1A, PRKN, PRLH, PSMB4, PSMB6, PSMB9, PSMD12, PTAFR, PTBP3, PTGS2, PTN, PTPN2, PTPRC, PTTG1, RAB26, RAD1, RAP1A, RELA, RELB, RET, RGS3, RGS9, RNF149, ROBO1, RP1L1, RPL10A, RPS3, RTTN, S100A10, S100A6, S100B, S1PR2, S1PR5, SC5D, SCARA5, SDCBP, SEMA4A, SEMG1, SERBP1, SERPINF2, SGPL1, SHC1, SHQ1, SIN3A, SLC23A1, SLC25A12, SLC30A1, SLC38A2, SLC41A3, SLC44A4, SLC5A5, SLIT2, SMAD5, SPARC, SPOCK1, SPTA1, SPTAN1, SRC, SRPK1, SRPX2, STARD9, STAT5B, STBD1, SYCP1, SYDE1, SYT1, SYVN1, TEX11, TF, TFRC, TGFB1, THOC5, TICAM2, TMSB4X, TNC, TNF, TP53BP1, TP53I3, TRAK2, TRPC7, TRPM4, UBE2E1, UBE2G2, UGGT2, USP11, USP28, USP46, USP8, VAMP2, VAV2, VPS9D1, WDPCP, YWHAE, ZBTB17, ZC3H12A, ZDHHC11, ZNF335, ZNF639
Column: bt-30-1-98-supple2.xlsx-GO_BP-Unnamed_520

Genes (250): ABL1, ACTB, ACTN2, ACTN3, ADM2, AGBL4, AK5, AKR1C3, ANGPT2, APOA4, ARHGAP44, ARHGEF10, ASCL2, ASPM, ATG13, ATG5, ATL3, ATP11C, ATP13A1, ATP6V0A1, ATP6V0C, ATP6V0D1, BBS9, BCL3, BLOC1S5, BMP10, BMP8A, BRCA2, C1S, C5AR2, CACNA1B, CACNG4, CALM1, CAMSAP3, CANX, CARD9, CASK, CCK, CCL3L1, CCNA1, CCS, CCT6A, CD63, CDC123, CEACAM1, CFAP100, CNOT7, COG4, CTDSP1, CXCL6, CXCR2, DCUN1D1, DNAJB1, DOCK7, DYRK2, EIF2AK4, ETAA1, FASTKD3, FERMT1, FGF23, FMN1, FOSL1, FZD1, GDNF, GFAP, GHRL, GNAI2, GNAT1, GNRH1, GPI, GPX1, GRB10, GREM1, H1-5, H2AB1, HINFP, HLA-DOA, HMGB1, HOMER3, HPD, HSP90AA1, HSPA1A, HYAL1, IL12B, IL4R, IQGAP1, ITGB1, JUN, KAT2A, KATNBL1, KCNQ3, KHSRP, KIRREL1, KLHL24, KLHL3, KRT14, KYNU, LATS1, LRRK1, LTA, LTB, LTK, MAGI3, MAP2, MAP2K3, MAPK3, MAVS, MBIP, MEF2C, MEIS2, MINPP1, MRE11, MRPS16, MT-ND6, MTSS1, MYADM, NAPB, NAV2, NCOA4, NDUFA6, NDUFS4, NF1, NFATC4, NGLY1, NLRP2B, NMD3, NOC2L, NOTCH2, NPFF, NTN1, NTRK3, ODC1, OGG1, OR1G1, OR4N5, OR5J2, OVOL1, OVOL2, PAN2, PARN, PAX4, PBLD, PCDH8, PCDHB7, PCK2, PDE4D, PDK4, PERP, PGLYRP1, PHF19, PI4KA, PIK3R1, PINK1, PLAGL1, PLCE1, PLCG1, PLXNB1, PMP2, PMS2, POLR2J, PPIL2, PPP3CB, PRKAR1B, PRR5L, PSMB10, PSMB5, PSMB7, PSMD13, PTPRN, RAB33A, RAB8A, RAB9B, RAP1B, REL, RELB, RELL2, RGS4, RHBDF1, RNF112, RNF114, RNF17, ROBO2, RPS3A, S100A10, SAMSN1, SCD, SCN1A, SEMA3E, SETD2, SFRP1, SKIL, SKP1, SLC25A38, SLC8A1, SLC9A1, SLF2, SMAD6, SMARCC1, SNCA, SOCS3, SPP1, SPTB, SRC, SRF, SRPK3, SSC5D, STAT6, STING1, STK11, STMND1, SUMO4, SYT4, TAF4, TAOK2, TARM1, TAS2R38, TBC1D14, TEX15, TF, TFR2, TGFB1, TGFB2, TKFC, TMCO1, TMEM14B, TNF, TNFAIP1, TNFRSF12A, TNFRSF1A, TRIB3, TRPC7, TUBA1A, UBE2E2, UBE2J1, UBE2L6, UGCG, ULK2, UNK, USP17L2, USP9X, UTP25, UVSSA, VAMP7, VARS2, VCX2, VEGFA, ZC3H12A, ZDHHC16, ZNF287, ZP3
Column: bt-30-1-98-supple2.xlsx-GO_BP-Unnamed_521

Genes (250): ACOT11, ACTB, ADAMTS4, ADGRF1, ANKRD1, APOA1, APOB, ARF4, ARL2, ASNS, ATP13A1, ATP5PB, ATP5PO, ATP6AP1, BECN1, BLM, BMP2, BMP7, BNIP3, BRAF, C1RL, C2, C3, CACNA1C, CARD18, CAV1, CAV3, CCL3, CCL4, CCNB1, CCNJ, CDC16, CDC34, CDC7, CDH1, CDK13, CDK5R1, CEACAM1, CEP72, CHMP5, CITED1, CLSTN2, CNNM2, CNOT9, COP1, CUL4A, CXCL11, DCTN5, DCTPP1, DDX25, DNAAF3, DYSF, ELAPOR1, ELP4, EPB41L5, FCHSD2, FIS1, FOXO4, FZD6, GAL, GALR2, GATA3, GBA1, GCC2, GEMIN5, GFI1, GLRX2, GNAO1, GNAQ, GNAT2, GPER1, GPLD1, GPR27, GPR4, GPRASP3, GPRC5A, GRB14, GRK5, GTPBP1, GYG2, H1-6, HEYL, HILPDA, HLA-DPA1, HMGB2, HOMER2, HPRT1, HSP90AB1, HSPA1B, IDH1, IFITM1, IFNA2, IGSF1, IL10, IL5, ILK, ITGB2, KARS1, KCNMB3, KCNS1, KIF13A, KL, KRT15, LIPT2, LRRC32, LTF, LUZP1, LYN, MAP2K5, MAP3K1, MAP3K13, MAPK1, MAZ, MEN1, MET, MGME1, MICALL2, MIS12, MSTN, MTCH2, MTR, MTUS1, MYEF2, NDUFA7, NDUFS5, NEK2, NFE2L2, NGFR, NIN, NOC2L, NOS1AP, NPPC, NSL1, OAZ3, OPA1, OR11G2, OR51B5, OSM, OXT, PCDH11X, PCDHB6, PCM1, PDCD1LG2, PDCD5, PDE3A, PDE5A, PDE6A, PDGFRB, PECAM1, PHAF1, PI4KB, PIK3R2, PLCG2, PLCZ1, PLK1, PLXNB3, POLB, POLR2K, PPP1R16B, PPP2R5B, PRKAA1, PRKAR2A, PRNP, PSCA, PSMB6, PSMB8, PSME1, PTAFR, PTGER4, PTPN6, PTPRZ1, RAB28, RAF1, RELA, RGS7, RICTOR, RNASE2, RNF130, RNF180, ROBO1, ROR1, ROR2, RORA, RPL36, RPRD1B, RPS4X, RSL1D1, RTN4, S100B, SCARB2, SCN1B, SEC16A, SEMG2, SERPINE2, SETMAR, SIT1, SLC2A1, SLC9A1, SMAD7, SMARCC2, SMOC2, SPRR3, SPTBN1, SPX, SQSTM1, SRC, SRF, SS18L1, SSH2, SSTR1, STC1, STRA6, SYK, SYNGR1, SYNJ2BP, TAF10, TAF4B, TAFA3, TBC1D5, TBL1XR1, TDRD1, TESC, TEX12, TFR2, TFRC, TGFBR1, TGM2, TLR9, TMEM67, TNFRSF21, TNNC1, TNNT1, TOMM20, TRARG1, TRIM67, TRPA1, TULP4, UGDH, USP9Y, VAMP7, VCX3A, VLDLR, WDPCP, WDR48, WEE1, WNK1, ZBTB4, ZDHHC13, ZEB2, ZNF207
Column: bt-30-1-98-supple2.xlsx-GO_BP-Unnamed_522

Genes (250): A4GALT, AAAS, ACSL5, ADIPOR1, AIFM1, AMFR, ANK2, APLN, APOA1, AREG, ARHGAP18, ASS1, ATP1B1, ATP2C2, ATP5PB, ATP6V1C1, AUTS2, AXIN1, BBS2, BBS4, BCHE, BCR, BIRC2, BRAF, BTG2, C3, CACNA1D, CALM1, CASP1, CAV2, CCL17, CCL5, CCNA2, CCNB1, CD180, CD27, CD276, CDC45, CDH1, CDKL3, CDNF, CEP135, CFI, CIITA, CNPY4, CNTN6, CRPPA, CUL3, CXCL5, DDR2, DDX21, DHFR, DMAC2L, EIF2AK4, ENTPD5, ERAP1, FANCM, FAS, FBXW5, FBXW8, FGF23, FIGNL1, FOXP1, FYN, FZD3, FZD5, FZD7, GALNT8, GAS1, GCLC, GCNT2, GH1, GNAS, GNB1, GNGT1, GPER1, GPIHBP1, GPR37, GPR84, GPX1, H2BC12, H3-3A, HAND2, HELB, HERC2, HGS, HLA-DPB1, HMGB3, HSPA5, HSPD1, ICAM1, IFNB1, IFT52, IL12A, IL6, INCENP, INTS13, ITGB7, JPH2, KCNIP4, KCNS2, KIF20B, KIT, KLF7, KLHL25, KMT5A, KRTAP10-4, KXD1, LRP1, LRRC4, MAGEF1, MAP2K6, MAP3K3, MAP3K4, MAPK3, MAPK8IP1, MDGA1, MELTF, MGAM, MISO1, MMP9, MNS1, MRPS18C, MTMR2, MYB, NDFIP2, NDUFA8, NDUFS6, NEURL1, NFE2, NFKB1, NFS1, NLK, NPBWR1, NPY1R, OPRK1, OR10AG1, OR11H7, OR3A3, OSBPL3, OXTR, P2RY6, PADI6, PCBP2, PCDHB4, PCK1, PDE9A, PDGFD, PER2, PINK1, PIP4K2A, PIP4K2C, PKD2L1, PLA2G1B, PLPP3, PLRG1, PMP22, POLD4, POLR2L, PPARG, PRCP, PRKAA2, PRKAR2B, PRKCG, PRM1, PSMB7, PSMB9, PSMC1, PSMD6, PSME2, PTGS2, PTPN11, PTPN22, RACGAP1, RAP2C, RAPGEF1, RB1CC1, RBX1, RELB, RGS10, RHCG, RHOBTB1, RIPK1, RNASE3, RNASEH2B, ROCK1, ROR2, RPS3, RPS4Y1, RPS6KA6, SAMHD1, SCN1B, SCN2B, SCP2, SEMA6A, SERTAD1, SETDB1, SFPQ, SFRP2, SFTPA1, SIDT2, SIN3A, SLC2A2, SLC34A1, SLC9D1, SMAD9, SMARCD1, SORL1, SPOCD1, SPTBN2, SRC, SRF, SRSF9, SSBP1, SSTR2, STARD5, STAT3, STX18, SULT1A3, SUSD2, SYT1, TAL2, TARBP2, TCN1, TEAD2, TEX11, TFRC, TGFB1, TGFBR2, THY1, TIPRL, TLR8, TNMD, TNNI1, TNNT2, TREM2, TRIM58, TRPM7, TRPV2, TRPV4, UBAC2, UFM1, UGP2, VPS4B, VSIR, WDR35, WNT10B, WNT5A, XCR1, ZNF804A
Column: bt-30-1-98-supple2.xlsx-GO_BP-Unnamed_523

Genes (246): AAR2, ACADL, ADAM15, ADAM9, ADGRV1, AGO1, ANK3, ANKIB1, ANKRD17, AP4M1, APOB, APOBEC1, APPL1, ARHGAP44, ARHGEF5, ATAD2B, ATG5, ATP6V1E1, AURKA, BAK1, BAP1, BCL10, BCL6, BCL9L, BEST2, BHLHE41, BHMT, BMP4, BMX, BOK, BRAF, BTK, C18orf32, CAB39, CACNA1F, CACNA1I, CALM3, CAMK4, CASP2, CATSPER4, CC2D2A, CCL7, CCNA1, CDC42, CERS2, CHD7, CPLX3, CPTP, CROCC, CUL2, CX3CL1, DAOA, DERL2, DPF2, DPH3, FBXO22, FGF21, FXYD1, GAL3ST3, GAS2, GCLM, GDNF, GH2, GNRH1, GPHRB, GPR37, GPR6, GPX4, H2AC25, H3-3B, HAND2, HJURP, HLA-E, HMGN1, HSPA8, HSPE1, IFI16, IFNG, IKBKB, IL12B, IL1A, IL6R, ING2, ITK, KDM4A, KIF9, KLF4, KMT2D, KNG1, KRTAP10-6, KRTAP5-8, LAMTOR2, LIN7B, LITAF, LRP5, LYN, MAF, MAGI2, MAGI3, MAP2K6, MAP2K7, MAP3K4, MATK, MCC, MCUB, MEN1, MITF, MKLN1, MLPH, MMP11, MMS19, MRPL33, MSH6, MST1R, MYC, MYLK3, MYRIP, NALF2, NDFIP1, NDUFA9, NDUFS8, NEIL1, NFKBIA, NMRAL1, NOD2, NOS1, NOS2, NPY2R, NR1H4, NSMCE3, NUFIP1, NUMA1, OPRM1, OR11H4, OR5J2, OXSR1, P2RX1, PAK1, PAPSS2, PCDHB3, PCID2, PCK2, PCNA, PDGFB, PDGFRB, PER2, PKMYT1, PLA2G1B, PLA2G6, PLAC8, PLCH2, PLEKHB1, PLPP3, PML, PNPT1, POLB, PPEF2, PRM2, PRRX1, PSMB10, PSMB8, PSMC2, PTGER3, PTPN22, PTPRC, RAB4B, RAB9A, RAPGEF1, RARA, RGS12, RHOU, ROS1, RPS5, RPS6KA3, RRAS, RSPH1, SBDS, SBK1, SCN4B, SDC2, SERPINF1, SFN, SFRP1, SGTA, SH3GLB1, SLC27A1, SLC39A10, SLIT3, SLN, SMARCD2, SNX5, SORBS2, SOX17, SOX7, SPAG8, SRC, SRF, SSTR3, ST8SIA3, ST8SIA6, STAB2, STAC3, STAT5A, STAT5B, STK39, SYT4, TAAR5, TARBP2, TBX3, TEKT2, TGFBR2, TGFBR3, TGM2, TLE6, TNC, TNNI3, TNNT3, TOMM70, TPGS1, TRAF2, TREM2, TRIM4, TRIM5, TRPM4, TRPV5, UBASH3A, UFC1, UGCG, UGT8, UNC5C, UPB1, VAMP2, VAPA, VPS11, VPS35, VSIR, WIZ, WNT10A, WNT7B, WNT9A, XRCC6, YTHDF2, ZC3H12A, ZNF385A, ZNF655, ZSWIM5
Column: bt-30-1-98-supple2.xlsx-GO_BP-Unnamed_524

Genes (234): ABHD17B, ACKR4, AMH, ANGPTL3, ANK1, ANXA1, APOBEC1, APOD, ARHGEF2, ARHGEF26, ASCL1, ATP6V1D, BAG5, BBS4, BCL10, BRAF, BRDT, BRINP3, C21orf91, CACNA1H, CACNA1S, CAMK4, CCL8, CCNB1, CCND2, CD14, CD44, CDK5RAP3, CDKL5, CENPS, CHD7, CHD8, CHIA, CNTN2, COPS2, CUL1, CXCL12, DCPS, DNAH1, DNAJB1, DNAJB2, DYNLT1, ECSCR, EDRF1, EIF2AK2, EIF2AK4, ESPL1, EXOC3L1, EXOSC3, FAM20A, FBXO10, FGF23, GAS6, GBGT1, GDF2, GEMIN5, GFRA1, GHR, GHRL, GJA10, GLI2, GMFB, GNRHR, GOLGA4, GPI, GRAP2, GRB10, GRID2, H1-1, HACL1, HES5, HIF3A, HLA-F, HMGA1, HSPB1, ID1, IFI27, IL12RB1, IL18RAP, IL1B, IL6ST, IMPACT, INHA, INSIG2, INSYN2A, IPO5, JADE1, JAK1, KCNH5, KCNS3, KLHL24, KRTAP10-7, LIME1, LTBP4, LYZ, MAD1L1, MAFG, MAP3K5, MASP1, MDM2, MEN1, METTL3, MEX3C, MFAP4, MFN2, MIF4GD, MOV10, MOV10L1, MT2A, MT3, MTSS2, MYO18B, MYO6, NABP2, NADK, NCAPH2, NCKIPSD, NDRG2, NDUFA10, NDUFV2, NGF, NLGN2, NLGN3, NLRC4, NLRP10, NOLC1, NPM1, NPY5R, NR5A1, NUMB, NUP133, OPRK1, OR4C13, OR5AU1, OTC, P2RY1, PABPC4, PAPSS1, PCDHB2, PCDHGA4, PCNA, PDGFRB, PDK3, PEPD, PIK3CA, PLA2G2A, PLCG1, PLTP, POLD4, POLE3, PPP1R3F, PRKCD, PSMB9, PSMC1, PSMC3, PTGER4, PTPRJ, RAB24, RAD17, RAPGEF2, RARB, RBP4, REG3A, REST, RGN, RGS16, RNF8, RNMT, ROCK1, ROCK2, RPE65, RPS27A, RPS27L, RPS6, RRM1, SCAI, SCN5A, SELENON, SELENOS, SEMA4A, SETDB2, SFPQ, SFRP1, SFRP2, SHROOM2, SIX4, SLC23A2, SLC25A27, SLC25A32, SLC4A5, SMARCA4, SMARCD3, SNCA, SOCS5, SOS1, SPI1, SRR, STAT5B, STX3, SYBU, SYF2, SYNPO2L, TAF1, TBX2, TCF7, TDRD1, TFEB, THBS1, THY1, TLL2, TMEM38B, TMUB1, TNN, TNNT2, TOLLIP, TPT1, TRAF6, TRAPPC6A, TRIB2, TRIP4, TRMT1L, TSPAN14, TUT7, UBE2Z, UCK2, UFM1, UGT8, USP17L3, WDR1, WNT11, WNT4, WNT5B, XPC, ZCCHC3
Column: bt-30-1-98-supple2.xlsx-GO_BP-Unnamed_525

Genes (238): AACS, ACTG1, ADIPOQ, AGK, AGO2, ALKAL1, AMN, ANKK1, ANKRD53, AP1AR, APOA1, AQP1, ARHGAP29, ARRB1, ASIC3, ATP5MC1, AURKA, BCCIP, BCR, BIN2, BMP6, BRCC3, C4A, CACNA1G, CACNA2D1, CACTIN, CAND1, CCAR2, CCDC22, CCL11, CD44, CDC42, CDK12, CDK5R2, CDK5RAP1, CEP57, CFLAR, CLEC4D, CLIP3, CNNM2, CYP26B1, DECR2, DGCR8, DLG5, DNAJC1, DNAJC3, DOCK8, ENPP7, EXOSC1, FASTKD1, FBH1, FBXO9, FBXW4, FCN3, FFAR1, GATA1, GATB, GCDH, GFRA2, GH1, GHRH, GLI3, GLS2, GNAI2, GOLGA8N, GORAB, GOT1, GPC1, GPLD1, GREM1, GRIA1, GRN, H2AC8, H3C7, HAUS3, HBZ, HEG1, HIF1AN, HLA-G, HSP90AA1, HSP90B1, HSPA1A, ID1, IFIT2, IFT20, IFT80, IGF1, IL13, IL1RN, IL7, INHBA, IQGAP1, IRS2, ITCH, JAK2, KANK2, KEL, KITLG, KLF15, KLF5, KRTAP10-9, LATS1, LEF1, MAP3K10, MAPK8IP1, MAX, MCOLN1, MECP2, MED12, MET, MGMT, MIXL1, MLST8, MPL, MSH2, MTR, MTRF1, MUC1, MYLK2, MYO15A, NAPRT, NCAPG2, NDUFAB1, NDUFV3, NETO1, NGFR, NHLRC1, NKX3-2, NLRP2B, NOC2L, NR1H2, NR4A1, NRL, NSF, NUMA1, OPA1, OPRM1, OR10H5, OR4C12, OR4M2, OR6A2, OXT, P2RY10, PABPN1, PAX2, PCDHAC2, PDGFRA, PDK4, PEBP1, PF4, PIGQ, PIK3CB, PLA2G4A, PLCG2, PMAIP1, POLA1, PPIP5K1, PPP1R12A, PPP1R2C, PRAMEF11, PRDM12, PRKACA, PSMB10, PSMC2, PSMC4, PTGIS, PTPN23, PTPRR, PYGO1, RAD21, RARG, REN, RFC1, RHOA, RIC8A, RIMS2, RNF216, RNGTT, RORA, RPS6KA1, RYK, S100A1, SASH3, SCO2, SELE, SEMA3F, SFRP1, SFRP4, SGCD, SH3GL1, SLC23A1, SLC38A7, SLC4A7, SLC7A5, SLC9A1, SMARCE1, SNCG, SPOCK1, SPX, SRC, SRRT, SSH1, STAP1, STBD1, STK11, STK3, STX4, STXBP4, TBX5, TBX6, TCF21, TESC, TEX15, TFCP2L1, TGFB1, TIMELESS, TIMM50, TMEM231, TMPRSS15, TNFRSF12A, TNN, TNNI3, TNXB, TPM1, TRAPPC12, TREM2, TRIP13, UMPS, UQCC2, USE1, USP26, VWA2, WLS, XRCC3, XRCC5, YARS2, ZFP36L1, ZSWIM6
Column: bt-30-1-98-supple2.xlsx-GO_BP-Unnamed_526

Genes (240): ABR, ACKR3, ALDH8A1, AMIGO2, ANAPC1, ANLN, ANXA2, ARHGAP12, ASCL2, ATF4, ATP6AP1, B3GAT3, BAD, BAIAP2L2, BBIP1, BMP7, BOD1, BRAF, BSG, BST1, C3AR1, C4B, CACNB1, CALM2, CALR, CAPN3, CCL13, CCL21, CCND2, CCND3, CCP110, CD36, CDC42, CDC50A, CDK5RAP1, CEMIP, CEP126, CFAP73, CLSTN3, CRLF3, CXCL14, CXCR5, DCPS, DDX39B, DNAI2, DNAJA4, EIF2AK4, EIF5A2, EPGN, EQTN, FASLG, FBXO8, FFAR3, FOXA1, FOXO4, FYB1, FYCO1, GALP, GATA1, GCH1, GFRA3, GGH, GHR, GHRHR, GLB1L2, GLRA3, GNAO1, GNAQ, GOT2, GPM6A, GPM6B, GPR173, GRIA2, GRK4, HCFC1, HEATR5A, HFE, HNF1B, HSP90AB1, HSPA1B, HTR2A, ID2, IDE, IFIT1, IL13RA2, IL36B, IL7R, INPP5K, INS, IWS1, JAK3, KCNK17, KDR, KIF5B, KLK4, KRTAP10-1, LAMTOR2, LAX1, LDLRAP1, LEF1, LIN28A, LMO4, MADCAM1, MAEL, MAPT, MAVS, MC1R, MEF2C, MICB, MID1, MKKS, MRPL2, MS4A3, MSTN, MSX1, MTMR6, MUC2, MYH10, MZB1, NAV2, NCOR1, NDUFB1, NETO2, NEURL1B, NFATC4, NME2, NPBWR1, NR0B2, NTF4, NUCB1, NUMBL, NUP98, OPN1LW, OPRM1, OR4F6, OSM, OXTR, PAEP, PAM16, PARVA, PAX6, PBK, PBLD, PCDHAC1, PDE6B, PDHA1, PEX7, PFN1, PIK3CG, PKN1, PLA2G5, PLD2, POLE, POLE4, PRAMEF6, PRELID1, PRLR, PRMT7, PROZ, PSEN1, PSMC3, PSMC3IP, PSMC5, PTPN11, PTPN2, PTPN22, PTPRO, PYGO2, RAB11A, RAB14, RAB7B, RAD51, RALA, RARRES1, RECQL5, REST, RFLNB, RORC, RPL23, RPS6KB1, RSPO1, RUBCN, S100A1, S100A14, S100A8, SELP, SEMA3F, SENP6, SERPINF1, SFRP2, SFRP5, SH2B1, SHB, SLC12A6, SLC16A1, SLC38A1, SLC9D1, SLITRK6, SMAP1, SMARCC1, SNAI1, SNTA1, SPP1, STEAP3, STK11, STK4, STXBP1, SUFU, TCF4, TCP11, TCTN1, TEX14, TGFBR2, TIAM2, TMOD1, TMPRSS2, TPM1, TPT1, TRADD, TRAF6, TRIM17, TRIM27, TRIP12, TRPA1, TRPM7, UBE2S, UPP1, USP26, USP44, USP46, VAMP7, VDR, YWHAE, ZBTB20, ZBTB7A, ZEB1, ZFP36L2, ZFP69, ZNF16, ZPR1
Column: bt-30-1-98-supple2.xlsx-GO_BP-Unnamed_527

Genes (236): AACS, ABHD17A, ACO1, ACTG2, ACTR8, ANG, AQP3, AQP8, ATP5IF1, ATP6V1H, ATXN3, AURKA, AURKC, B4GALT1, BARD1, BCR, BDKRB2, BMPR1B, BPY2, BSG, BSPRY, BST1, BUD31, C3, C4BPA, CACNB2, CALM1, CAPN2, CASP3, CCL14, CCL24, CCNB1, CCND3, CD81, CDKL5, CEMIP, CEP78, CFLAR, CHMP2B, COA3, CXCL8, CYFIP2, CYP27C1, CYP7B1, DBNDD2, DDRGK1, DRC1, DUS2, EPN1, ERC2, FBXO6, FMN2, FNIP1, FOXA2, FOXO4, FUZ, FYN, GAS6, GATA1, GATA2, GCNT1, GDF10, GDF3, GFRA4, GHSR, GNB3, GOLGA4, GPAM, GPC1, GPM6B, GPR27, GRIA3, GRIK5, HAP1, HAS2, HCLS1, HLX, HMGN5, HSP90B1, HSPA5, HTR2B, ICAM2, ID3, IFIT3, IFT122, IGF2, IL22RA1, IL23A, IL37, IL6, ILDR1, ILK, INSM1, IRF2BP1, IST1, JUN, KCNE2, KCTD10, KIF17, KISS1, KRTAP10-11, LCK, LMOD2, MAGED1, MAP3K12, MAP3K3, MAP4K2, MCOLN3, MCUB, MEF2A, MICAL2, MIDN, MIF, MMP2, MON1A, MRPL4, MSX2, MTMR7, MUC3A, MYO7A, NDUFB2, NETO1, NFKBIZ, NLGN3, NLRP12, NONO, NPNT, NPSR1, NRARP, NRP2, NSFL1C, NTN1, NTRK2, NUDT18, NUP88, OASL, OR4F15, OR51E2, OR51V1, P2RX1, P2RX3, P2RX4, PAFAH1B1, PAX7, PCDHA13, PCSK5, PENK, PEX13, PGF, PIGT, PIK3R2, PINK1, PKD2L1, PKIA, PLA2G12A, PLAAT4, PLCB2, PLOD3, PLSCR1, POLE2, POU1F1, POU5F1, PPARG, PRKCA, PRNP, PSMC3, PSMC4, PSMC6, PTGS2, PTPRS, RAD51C, RCVRN, RFX5, RHBDF1, RIPOR1, RNASEH2B, ROBO1, RPL10A, RPS6KA3, S100A9, S1PR2, SALL1, SAR1B, SCX, SEC31B, SEMA4A, SEMA4G, SEMG1, SGTA, SHC1, SHH, SHMT1, SLC39A1, SLK, SMARCAL1, SMPD3, SNAP29, SNCA, SPINK1, SPTA1, SRCIN1, STK11, STK26, STYXL1, SYK, SYT1, TCAP, TCF3, TEKT3, TEX11, TFAP2C, TGFB1, THBS1, TMEM107, TMEM14A, TMEM97, TMPRSS4, TNF, TNFSF14, TOLLIP, TPM2, TREM2, TRIM27, TRIM59, TRPC1, TRPV2, TTC7A, UBR5, USP53, VCP, VPS36, WNT3A, XBP1, YBX3, YWHAG, ZBTB7A
Column: bt-30-1-98-supple2.xlsx-GO_BP-Unnamed_528

Genes (238): ABL2, ABRAXAS1, ADAM9, AKAP6, ANLN, ANO1, APOA2, ASCL1, ATXN1, AZI2, B2M, BAX, BCL6, BECN1, BICC1, BORCS8-MEF2B, C3AR1, CACNB3, CAPN3, CAPRIN1, CARD11, CARMIL1, CAV3, CCL15, CDA, CDC73, CDY1, CELF4, CELSR1, CENPU, CFB, COP1, CRACR2B, CUL7, CX3CL1, CXCR2, CYRIB, DEPDC5, DLL1, F2RL3, FBXO2, FBXO5, FFAR2, FOXA3, FUOM, GART, GATA3, GCNT2, GDF15, GDI1, GHSR, GIP, GNG3, GPC1, GPD1, GPRC5B, GPS1, GREM2, GRIA4, GRIK2, GRIN1, GRN, H3C7, HACL1, HCRT, HINFP, HMGB1, HSP90AA1, HSP90B1, HSPG2, ICAM3, ID2, ID4, IFNA1, IFT22, IGFALS, IL15, IL21, IL36A, IL7, INPPL1, INSR, ITCH, KARS1, KCNMB4, KIT, KRTAP10-2, LBH, LEP, LGALS12, LIME1, LRFN1, LRP8, MAP3K14, MAP3K20, MAP3K9, MAP4K4, MAPK9, MAS1, MEOX2, MIA, MMP12, MMP9, MRPS7, MSN, MTMR4, MUC1, MUC4, MUL1, MYADM, MYOC, NDUFB3, NEFL, NLGN3, NOS3, NQO2, NR2F2, NRP1, NUP98, OR51V1, OR7G2, OR8D1, ORMDL3, OSTN, OVOL2, P2RX3, P2RX4, PA2G4, PAN3, PARL, PARVG, PBX1, PCDH12, PCDHA12, PCLAF, PCNT, PDE2A, PDHA2, PDK3, PFAS, PFKFB3, PGK1, PGLYRP4, PHF19, PICALM, PIN1, PKD2L1, PLA2G3, PLCD1, POM121L2, PPARG, PPP1R3E, PRAMEF7, PRKCB, PRKCD, PRKCZ, PROX1, PRP4K, PRR7, PSMC5, PSMD1, PTPN6, PTPRC, RAD18, RAD51B, RAF1, RASIP1, RASL10B, RB1, RBM22, RBM47, RC3H2, RECK, RECQL5, REEP6, RFC1, RFX3, RHOC, RNF17, ROR1, RP2, RPA4, RPS6KB1, RUBCN, RYK, S100A7, S1PR2, SCARA3, SEMG2, SF1, SFRP1, SHH, SHMT2, SLC1A1, SLC4A10, SLCO5A1, SLIT2, SMO, SMPD1, SMURF2, SOS1, SOX1, SPHK1, SPOP, SPTAN1, SRI, SSH1, STK11, STK39, STXBP1, SUPV3L1, SYCP1, SYCP3, SYK, SYT4, TBCD, TET1, TH, TIAM2, TIMP2, TLR9, TMED9, TMEM87A, TMX3, TNNC1, TPM3, TRPC3, TSC1, TTC7A, UBR5, UBXN1, VEGFB, WASHC2C, WASL, XCL2, ZC3H14, ZEB1, ZNF207
Column: bt-30-1-98-supple2.xlsx-GO_BP-Unnamed_529

Genes (239): ACADM, AGO1, AIDA, AMD1, APOA4, AQP1, ARHGEF6, ARRB1, ASCL2, ASIC3, ATF1, ATG13, ATP1A1, ATP6V1D, BCR, BDNF, BEX3, BLOC1S2, BMF, BTG2, C4BPB, CACNB4, CALM3, CCDC88A, CCL16, CCNB1, CCNT1, CD33, CD40, CDON, CEACAM1, CEP85, CEP97, CHMP2B, CKAP5, CLEC9A, CNBP, CPNE6, CUL3, CXCL8, CXCR4, CYFIP2, DACT1, DAZ3, DCHS1, DCP1A, DISC1, DNAJC3, DNMT3L, DOC2B, DYRK3, EIF2B5, ENPP1, FBXO10, FBXO4, FBXW5, FFAR4, FOXJ2, FZD4, GATA2, GATA3, GDF5, GDNF, GIPR, GLP1R, GMEB2, GPER1, GPI, GPM6A, GPS2, GRID1, GRIN2A, GRXCR1, HCK, HDAC1, HERPUD1, HHIP, HMOX1, HNF4A, HSP90AB1, HYAL1, HYAL2, IDI2, IFNA2, IFT140, IGFBP2, IL17A, INSRR, IP6K1, IPPK, IRF1, KIF18A, KLF10, KLF5, KRAS, KRTAP10-5, LACRT, LIF, LIME1, LRIT3, LSM14A, MAD1L1, MAP3K10, MAP3K7, MARVELD3, MAX, MEF2C, MET, MNT, MPHOSPH8, MSX1, MUC5AC, MYLK3, NCR3LG1, NDUFB4, NKX2-8, NOD2, NOS1, NOTCH1, NUP107, OR7G3, OR8D1, OR8D2, P2RX4, P2RX5, PAFAH1B1, PAFAH1B2, PAK1, PCDHA11, PDE4D, PDHB, PEX16, PF4, PFKFB2, PGR, PIGQ, PIP4K2A, PLCG1, PPP1R9A, PRAMEF25, PRDX2, PRR5L, PSMD2, PTGDR, PTPN11, PTPRF, PUS7, RAB13, RAB39A, RAD1, RANBP1, RAP1A, RAP1B, RBBP4, RBM15, RBM27, RCC2, RECQL4, RELN, RFC2, RGCC, RGN, RHOF, RNASEH2B, RNF167, RNF186, ROCK2, ROR2, RPA2, RPS6KB2, RWDD1, S100A8, SASH3, SCN5A, SCRT2, SDC4, SEMA5B, SERPINF1, SFN, SFRP2, SFTPD, SIAH1, SIDT2, SKIC8, SLC12A9, SLC16A12, SLC1A2, SLC4A10, SNAP25, SNCA, SOX10, SOX2, SPINK9, SPIRE1, SPTB, SSTR4, STK39, STXBP3, SUPV3L1, SYK, SYNGAP1, TAB3, TAF4B, TBC1D25, TBL1XR1, TCF12, TDRD1, TEC, TESC, TGFB1, TGIF2, TLR1, TMEM258, TMEM38B, TNFRSF14, TNMD, TNNI1, TPM4, TRARG1, TRIM37, TRIP11, TRPC1, TRPC4, TRPV6, TSC2, UBL4A, UNCX, USP44, VAMP7, VIT, VPS28, WDR19, WNT3A, WRNIP1, YBX2, YPEL5, ZDHHC20, ZEB2, ZNF703
Column: bt-30-1-98-supple2.xlsx-GO_BP-Unnamed_530

Genes (238): AATF, ABCC8, ABL2, ACER2, ACKR3, ACTA2, ADAM17, ADIPOQ, ALMS1, ARRB1, ARV1, ASAP3, ASIC4, ATP5PF, AZU1, BCR, BIN1, BNIP3, BNIP3L, BRSK1, BST2, BTK, C2CD3, CABP1, CACNA2D2, CACNA2D4, CACNG1, CCK, CCL17, CD36, CD40LG, CD74, CEP72, CHD1L, CHMP1B, CITED1, CKAP5, CLDN18, CNTN2, COLQ, CPNE3, CUL7, DAZ2, DAZ3, DBNL, DCLRE1C, DDI2, DEFB109B, DNAH11, DUSP16, EXOC6, FBXO3, FBXO9, FOXP3, FUZ, FZD5, FZD9, GATA3, GATA4, GATA6, GFAP, GFUS, GJA1, GLRX, GPATCH3, GPLD1, GPM6B, GPX1, GRAMD1C, GRID2, GRIN2B, HACD1, HCLS1, HDAC2, HIPK2, HMHB1, HMOX2, HNF4G, HPS4, HSBP1L1, HSP90B1, HTR3E, ICAM1, IFNA4, IGF1, IGFBP7, IL10, IL11, IL17B, IL18, INIP, INKA2, IP6K2, IRF6, ITGB1, JAGN1, KCNH7, KLC2, KRTAP10-8, LAMTOR2, LAT, LMAN1, LMLN, MADD, MAGEL2, MAGI2, MAP3K11, MARK4, MCPH1, MCUB, MEF2D, MGAT3, MOGS, MT3, MUC6, MX2, NAGLU, NCOA3, NDUFB5, NEUROD1, NIBAN2, NLE1, NOG, NOS2, NOTCH2, NR1D1, NR2F1, NRBP2, NRDE2, NUP210L, OAZ1, ODAD1, OR10A4, OR7A10, OR8B4, OR8D2, P2RX5, P2RX7, PAFAH1B3, PALB2, PARN, PARP16, PCDHA10, PDE3A, PDK1, PDPK1, PF4V1, PGD, PHB1, PHGDH, PIK3C2A, PIM3, PKD1, PLA2G10, PLCG2, PLPPR4, PON1, POU2F2, POU3F2, PRKD1, PRM1, PSMD3, PTGDR, PTGER1, PTPRO, PYGO1, RAB11A, RAP1B, RB1, RBP4, RFC3, RGN, RHOA, RLIM, RMND5B, RNF2, RNF20, ROCK2, RPS7, RWDD1, S100A9, SACK1G, SCT, SDCBP, SEMA4A, SEPSECS, SERPINA2, SERPINE1, SGTA, SHC2, SHISA6, SHLD2, SIAH3, SIGIRR, SKIL, SLC1A3, SLC25A31, SLC2A8, SMAD3, SORT1, SOX9, SP1, SPAG8, SPAG9, SPIRE1, SPTBN1, SRSF6, STAC, STEAP3, STING1, SYT1, SYT17, TARBP2, TBC1D10B, TBC1D28, TCTN1, TEAD2, TEK, TGFB1, TGFB2, TIFAB, TLR2, TLR3, TNFRSF14, TNKS2, TNNI3, TRPC3, TRPC5, TRPM1, TSG101, TTN, UBAC2, USP17L2, USP42, WNT16, ZC3H12A, ZEB2, ZP3
Column: bt-30-1-98-supple2.xlsx-GO_BP-Unnamed_531

Genes (246): ABR, ANG, APAF1, APH1A, APH1B, APOB, ARRB2, ATP1A2, ATP6V1B1, ATP8A2, ATRX, BABAM2, BACH2, BCL2, BMP2, BTN1A1, C5, CAB39, CACNG4, CAD, CAPN1, CARD9, CASR, CAV1, CCL18, CCN1, CCN3, CCNA2, CCND1, CCNE1, CCNH, CD36, CD44, CDK1, CDK16, CDK5R1, CEACAM1, CHMP6, CITED1, CLEC7A, CLIC3, CLOCK, CNOT6, CNTN2, CUL4B, CXCL12, CXXC4, CYFIP2, DAZ2, DDHD1, DERL2, DNAI1, DSTYK, DUOX2, E2F8, EDC3, EEF1AKMT2, ELMO2, ELOVL1, EQTN, EXOSC5, F2RL3, FADD, FAM50A, FBXO5, FBXO8, FFAR1, FGF20, FIG4, FSCN3, GATA1, GATA6, GBA1, GFI1, GLRA1, GNA15, GNL3L, GPIHBP1, GRB2, GRN, HAUS8, HDAC1, HDGF, HIBCH, HIPK2, HSPG2, IDO1, IFI16, IFNA5, IGF1R, IL12B, ING2, IST1, ITGB1, ITGB1BP1, ITGB5, KCNN4, KCNRG, KDM2B, KRTAP10-3, L3MBTL1, LGMN, LIPM, LPGAT1, MAPK7, MAPKAPK3, MAVS, MCOLN3, MCU, MDM2, MEIS1, MESP1, MFHAS1, MGAT5, MIEF1, MME, MMP8, MRPL46, MST1, MTM1, MTMR7, MUC7, MYBL2, MYOM1, NAPRT, NBL1, NDUFB6, NOS3, NR3C1, NRIP1, OAZ2, ONECUT1, OR8B4, OR9G4, P2RX7, P2RY1, PAK1, PAX5, PCDHA8, PCNP, PDE3B, PDE4B, PDK2, PFKFB1, PICALM, PIK3CA, PIK3CB, PINX1, PKP1, PLAA, PLEK, PLPPR4, POC1B, POU4F1, PPIA, PPP1R8, PPP2R3B, PRAM1, PRAMEF11, PRKAA1, PRM2, PRPF31, PRTG, PSEN1, PSMC6, PTGER1, PTGER2, PTPRC, PTPRD, PTPRS, RAB3D, RAD9A, RAP1A, RAP2A, RBBP4, RC3H2, REM1, RFC4, RHOG, RIPK2, RIPOR2, RNF207, RNFT1, ROBO3, RPS3, RPS8, RSPO2, RTBDN, S100A11, S100A8, SCAMP1, SCTR, SELENOT, SERP1, SERPINE2, SH3BP5L, SH3GL2, SHLD2, SIAH2, SIX1, SLC17A7, SLC1A4, SLC30A10, SLC38A4, SMAD3, SMAD4, SOD1, SORL1, SOX15, SOX17, SPINK8, SPP1, SPTBN2, ST8SIA4, STC1, STIL, SYK, SYT1, SYT4, TBP, TBX6, TFE3, TGFB2, TGFBR1, THOC2, THRB, TIPE3, TLR3, TLR4, TMEM38A, TNFRSF11B, TNNT1, TRPC4, TRPC6, TSC1, TUB, TUBA1A, TULP3, UPF2, VPS11, VPS35, VPS54, YTHDF2, ZDHHC24, ZNF622, ZNRF3
Column: bt-30-1-98-supple2.xlsx-GO_BP-Unnamed_532

Paper: PMC8724844 (part 106 of 138)
